Paper: PMC11335238
Gene lists read by software from the paper's tables and supplementary files (Rummagene). Names were converted to human gene symbols, whatever the organism studied; row order is not kept.

Column: 18_2024_Article_5335.nxml-Table_2-Gene
Genes (6): TUBA4A, VPS54, AR, NAIP, UNC13A, PLEKHG5

Column: 18_2024_5335_MOESM1_ESM.xlsx-Suppl_Table_1-Supplementary_Materials_S1_Table_1_List_of_ALS_genes_represented_in_the_NeuroArray_aCGH_v_2_0_design; 18_2024_5335_MOESM3_ESM.xlsx-Table_2_NeuroArray_2_0-Unnamed_1
Genes (130): SNCG, KIFAP3, EPHA4, DIAPH3, SLCO1B1, B4GALT6, APEX1, SYT9, NAIP, PRPH, NIPA1, TUBA4A, NEFH, NEFL, SPG7, RBMS1, SELL, LIPC, AGT, NT5C1A, DYNC1H1, DISC1, ATXN2, CNTN4, SCN7A, TBK1, SOX5, SMN2, SOD2, ALAD, GRN, CRIM1, NETO1, PLEKHG5, SPG11, SYNE1, TAF15, HEXA, PSEN1, CDH13, SUSD1, DCTN1, CST3, DOC2B, VAPB, BCL11B, OPTN, SQSTM1, ALS2, CNTF, UNC13A, SLC39A11, PON2, HNRNPA2B1, VCP, LMNB1, SEMA6A, SETX, HFE, FUS, GRB14, SMN1, C9orf72, USP6NL, CSNK1G3, EFEMP1, UBQLN2, RAMP3, ITPR2, ELP3, CYP2D6, MATR3, VDR, CHMP2B, CNTN6, SIGMAR1, PON3, LOX, ERLIN1, FIG4, HNRNPA1, CX3CR1, ARHGEF28, PFN1, FGGY, DAO, UBQLN1, FEZF2, PON1, KDR, RNF19A, OGG1, APOE, BCL6, LUM, KIF5A, MAPT, SLC25A43, TARDBP, PVR, CHGB, OMA1, MAOB, PARK7, CHCHD10, ERBB4, DPP6, NEK1, ZFP64, SPAST, GLE1, TRPM7, SS18L1, SLC1A2, CAV1, ZNF746, SOD1, EWSR1, VPS54, SARM1, ATXN1, VEGFA, ZSWIM7, ANG, ZNF512B, AR, RNASE2, LIF, CDH22, CCS

Column: 18_2024_5335_MOESM2_ESM.xlsx-Summary_of_CNVs-Unnamed_1
Genes (98): ERLIN1, TUBA4A, SOD1, HFE, CRIM1, RBMS1, CHMP2B, APEX1, SNCG, ATXN2, NT5C1A, SQSTM1, SCN7A, SS18L1, KIF5A, UNC13A, EWSR1, CNTN6, VAPB, SLC1A2, FIG4, CNTN4, SPG11, SLC39A11, CCS, PON1, ANG, AGT, PARK7, DCTN1, PON2, RNF19A, BCL6, ARHGEF28, VEGFA, FGGY, ERBB4, DPP6, SYNE1, APOE, PRPH, PSEN1, ZSWIM7, ELP3, C9orf72, BCL11B, NETO1, NEFH, NAIP, SARM1, TARDBP, SYT9, VDR, GRB14, TBK1, CSNK1G3, PLEKHG5, PVR, CYP2D6, USP6NL, NIPA1, DISC1, SETX, AR, ZNF512B, SPG7, KIFAP3, SPAST, ALAD, CDH22, VPS54, LOX, PON3, CHCHD10, OGG1, RAMP3, TAF15, TRPM7, VCP, MAOB, ZFP64, ZNF746, DOC2B, GLE1, UBQLN2, CHGB, SLC25A43, ITPR2, CST3, LMNB1, EPHA4, KDR, NEK1, MATR3, MAPT, SOX5, CAV1, PFN1

Column: 18_2024_5335_MOESM2_ESM.xlsx-ALS1061-Unnamed_4
Genes (13): RNF19A, EXO1, ERBB4, CNTN4, SOD1, VPS54, UNC13A, SPG11, EPHA4, TAF15, ERLIN1, SARM1, DOC2B

Column: 18_2024_5335_MOESM2_ESM.xlsx-ALS1075-Unnamed_4
Genes (5): CHGB, VCP, SARM1, GRB14, FGGY

Column: 18_2024_5335_MOESM2_ESM.xlsx-ALS1115-Unnamed_4
Genes (5): MATR3, VCP, EXO1, RNF19A, DOC2B

Column: 18_2024_5335_MOESM2_ESM.xlsx-ALS1142-Unnamed_4
Genes (9): ITPR2, MAPT, SPART, NAIP, VDR, PFN1, AR, EPHA4, APEX1

Column: 18_2024_5335_MOESM2_ESM.xlsx-ALS950-Unnamed_4
Genes (8): VCP, USP6NL, CNTN6, PLEKHG5, AR, SARM1, EPHA4, ZFP64

Column: 18_2024_5335_MOESM2_ESM.xlsx-ALS953-Unnamed_4
Genes (17): AR, PON3, DPP6, PON1, SYNE1, EPHA4, VPS54, GRB14, VCP, ITPR2, FGGY, KIFAP3, RNF19A, SCN7A, SLC1A2, KDR, CNTN6

Column: 18_2024_5335_MOESM2_ESM.xlsx-ALS979-Unnamed_4
Genes (6): CNTN6, RBMS1, AR, EPHA4, SETX, VCP

Column: 18_2024_5335_MOESM2_ESM.xlsx-ALS1013-Unnamed_4
Genes (14): CRIM1, FGGY, SYNE1, DYNC1H1, PSEN1, SPG11, VCP, NETO1, AR, OPTN, CSNK1G3, ELP3, NEK1, C9orf72

Column: 18_2024_5335_MOESM3_ESM.xlsx-Table_1_HumanHap300_SNP_array-Unnamed_1
Genes (131): ELP3, CHCHD10, SPG7, ARHGEF28, DISC1, HNRNPA1, CX3CR1, EWSR1, SETX, NAIP, AGT, DYNC1H1, CDH22, ZFP64, NIPA1, SYNE1, ERLIN1, CST3, KDR, PARK7, KIFAP3, FIG4, SLC1A2, C9orf72, NEFL, ALAD, RBMS1, ZNF746, CYP2D6, EPHA4, CSNK1G3, NEK1, MAOB, OMA1, USP6NL, HNRNPA2B1, CNTN4, PFN1, CCS, CHMP2B, FGGY, SLC25A43, LIF, ATXN2, ZSWIM7, MATR3, ANXA11, OPTN, SPAST, VCP, BCL11B, CDH13, FUS, TAF15, LUM, SIGMAR1, ITPR2, UBQLN1, SYT9, DPP6, B4GALT6, LMNB1, ERBB4, LIPC, HFE, SPG11, PVR, SQSTM1, UNC13A, SS18L1, KIF5A, RNF19A, LOX, SMN1, UBQLN2, DOC2B, ANG, SMN2, VPS54, GRN, GLE1, HEXA, TARDBP, TRPM7, DAO, PON1, TUBA4A, RNASE2, PLEKHG5, SCN7A, FEZF2, VDR, CNTF, PON3, SARM1, NETO1, CHGB, GRB14, NEFH, VAPB, VEGFA, CRIM1, SOD1, SNCG, PON2, SLCO1B1, RAMP3, SOD2, SLC39A11, APOE, CAV1, EFEMP1, PRPH, DIAPH3, CNTN6, ZNF512B, BCL6, AR, ALS2, SOX5, ATXN1, DCTN1, SUSD1, MAPT, SEMA6A, NT5C1A, APEX1, OGG1, PSEN1, TBK1, SELL
